Paper: PMC2902595
Source: Rummagene, which extracts columns of genes from supplementary tables. Genes are given as human symbols even where the study used another organism, and not in the table's order.

Column: v1.xml-Table_1-Genea
Genes (6): TP53 BCL2A1 FASLG MCL1 BCL2L1 BNIP3
